Paper: PMC11034373
Source: Rummagene, which extracts columns of genes from supplementary tables. Genes are given as human symbols even where the study used another organism, and not in the table's order.

Column: JCMM-28-e18282.nxml-TABLE_2-Gene_symbol
Genes (40): ALKBH1, ALKBH3, ALKBH5, ALYREF, CBLL1, DNMT1, DNMT3A, DNMT3B, ELAVL1, FMR1, FTO, HNRNPA2B1, HNRNPC, IGF2BP1, LRPPRC, METTL14, METTL3, NOP2, NSUN2, NSUN3, NSUN4, NSUN5, NSUN6, NSUN7, RBM15, RBM15B, TET2, TRDMT1, TRMT10C, TRMT6, TRMT61A, TRMT61B, VIRMA, WTAP, YTHDC1, YTHDC2, YTHDF1, YTHDF2, YTHDF3, ZC3H13

Column: JCMM-28-e18282-s001.pdf-97-ANKRD65
Genes (8): ANLN, AQP4, ARHGAP11A, ASPM, ASTL, ATF7IP2, BEND5, BMAL2

Column: JCMM-28-e18282-s001.pdf-98-BEST3
Genes (10): BEX4, BTN2A2, C12orf76, C1QTNF6, CCNA2, CCNB1, CD109, CD1C, CDC25C, CDCA2

Column: JCMM-28-e18282-s001.pdf-99-CDCA5
Genes (12): CDH26, CDK1, CDKN3, CERS4, CES4A, CIDEC, CKAP2L, CREG2, CTSV, CYP17A1, CYP4B1, DAAM2

Column: JCMM-28-e18282-s001.pdf-100-DEPDC1B
Genes (11): DKK1, DLGAP5, DNAJC28, DSC1, DSG3, E2F7, ECT2, ENPP5, EPGN, ERO1A, ERO1B

Column: JCMM-28-e18282-s001.pdf-101-EXO1
Genes (9): EXPH5, F2, FAM117A, FETUB, FKBP4, RUMY1, RUMY2, RUMY4, SACK1A

Column: JCMM-28-e18282-s001.pdf-102-FOSL1
Genes (11): FOXM1, FSCN1, FUT1, GAPDH, GGA2, GJB3, GLS2, GNMT, GNPNAT1, GSTM2, GTSE1

Column: JCMM-28-e18282-s001.pdf-103-HJURP
Genes (10): HLF, HMMR, IGF2BP1, IGFBP1, IKZF4, INPP5B, INPP5J, IRX2, IVD, KCNF1

Column: JCMM-28-e18282-s001.pdf-104-KCNV1
Genes (10): KIF14, KIF20A, KIF23, KIF4A, KLHDC8B, KLHDC9, KNL1, KRT6C, KRT9, KSR2

Column: JCMM-28-e18282-s001.pdf-107-MYLIP
Genes (10): MYO6, NAPSA, NEIL3, NEK2, OIP5, PAQR9, PITX3, PKP2, PLCD3, PLEKHB1

Column: JCMM-28-e18282-s001.pdf-108-PLK1
Genes (9): PPP1R13B, PPP1R3G, PTPRH, PXMP4, RAD21L1, RAET1L, RGN, RGS20, RHOV

Column: JCMM-28-e18282-s001.pdf-109-RP11-102K13_5
Genes (7): RPS6KL1, RRM2, RTL5, SERPINB5, SFTPB, SFTPD, SGO1

Column: JCMM-28-e18282-s001.pdf-110-SH2D5
Genes (11): SKA3, SLC25A42, SLC2A1, SLC46A3, SLC4A8, SMIM17, SPC25, STK33, TCTA, TESMIN, TEX15

Column: JCMM-28-e18282-s001.pdf-111-TFAP2A
Genes (10): TK1, TLE1, TMEM50B, TNS4, TPX2, TSPOAP1, TTLL2, USP44, VAX1, VWA2

Column: JCMM-28-e18282-s001.pdf-112-ZNF14
Genes (8): ZNF253, ZNF266, ZNF43, ZNF502, ZNF506, ZNF708, ZNF737, ZNF77
